Gene lists read by software from the paper's tables and supplementary files (Rummagene). Names were converted to human gene symbols, whatever the organism studied; row order is not kept.

Genes (106): ACE, ACE2, AFP, AGRP, ALCAM, AR, BDNF, BTC, CCL17, CCL19, CCL2, CCL20, CCL27, CCL3, CCL4, CCL5, CCL7, CD27, CD40, CRP, CSF1, CSF2, CSF3, CXCL13, CXCL8, CXCL9, EDN3, EGF, EGFR, ERBB2, FAS, FASLG, FGF1, FGF2, FGF4, FGF6, FGF7, FLT4, GDNF, HBEGF, HGF, HSPA1A, ICAM1, ICAM3, IFNG, IGF1R, IGFBP1, IGFBP2, IGFBP4, IL10RB, IL13, IL15, IL16, IL18, IL1A, IL1B, IL2, IL2RB, IL2RG, IL3, IL4, IL5, IL5RA, IL6, IL7, IL9, KDR, KIT, KITLG, LIF, LTA, LTBR, MIF, MMP1, MMP10, MMP2, MMP7, MMP8, MUC16, NAP1L4, NTF4, OSM, PDGFRA, PDGFRB, PECAM1, PF4, PGF, PLAUR, SERPINE1, SERPINF1, SPP1, TEK, TGFA, THBD, TIMP1, TNF, TNFRSF10A, TNFRSF10D, TNFRSF11A, TNFRSF14, TNFRSF1A, TNFRSF21, TNFRSF8, VCAM1, VEGFA, VEGFD
Column: pmed.0030491.st001.xls-TableS1-rev-Unnamed_1
Caption: μl from the cases and controls using custom dual-antibody sandwich immunoassay arrays, as described (**Table S1**)  Mean Serum Concentrations for 161 AnalytesMean serum analyte concentrations (pg/ml) for 15 IFN-hi SLE cases, 15 IFN-lo SLE cases, and 15 controls  Click here for additional data file

Genes (22): ACE, ACE2, BDNF, CCL17, CCL19, CCL2, CCL20, CCL3, CCL7, CXCL13, CXCL8, CXCL9, EGF, FGF2, GDNF, ICAM3, IL15, IL18, IL5, IL6, MMP7, PDGFRA
Column: pmed.0030491.st001.xls-TableS1-rev-Unnamed_29

Paper: PMC1702557
